Paper: PMC10735105
Source: Rummagene, which extracts columns of genes from supplementary tables. Genes are given as human symbols even where the study used another organism, and not in the table's order.

Column: medi-102-e36615.nxml--Gene_Symbol
Caption: 10. The names, abbreviations and functions of these central genes are shown in Table **3**  Functional roles of 20 hub genes with degree ≥ 10BUB1MYBL2KIF20BECT2CDK1CEP55CKAP2DLGAP5SKA3TOP2ATPX2CENPFMKI67KNTC1UBE2C
Genes (15): BUB1, CDK1, CENPF, CEP55, CKAP2, DLGAP5, ECT2, KIF20B, KNTC1, MKI67, MYBL2, SKA3, TOP2A, TPX2, UBE2C
